Paper: PMC13752318
Source: Rummagene, which extracts columns of genes from supplementary tables. Genes are given as human symbols even where the study used another organism, and not in the table's order.

Column: 41419_2026_9158_MOESM1_ESM.docx-0-Antibody
Genes (14): ATF2, CD44, CDKN1A, CDKN2A, GAPDH, GFAP, HAS2, HYAL2, IL6, MASP1, METTL14, METTL3, PCNA, TLR4

Column: 41419_2026_9158_MOESM2_ESM.pdf-0-Unnamed_3; 41419_2026_9158_MOESM2_ESM.pdf-1-Unnamed_0; 41419_2026_9158_MOESM2_ESM.pdf-1-Unnamed_1; 41419_2026_9158_MOESM2_ESM.pdf-2-Unnamed_6; 41419_2026_9158_MOESM2_ESM.pdf-4-S4B
Genes (5): CDKN1A, CDKN2A, GAPDH, IL6, PCNA

Column: 41419_2026_9158_MOESM2_ESM.pdf-3-Unnamed_3
Genes (6): CDKN1A, CDKN2A, GAPDH, IL6, MASP1, PCNA

Column: 41419_2026_9158_MOESM2_ESM.pdf-5-Unnamed_0
Genes (5): CDKN1A, CDKN2A, GAPDH, IL6, MASP1

Column: 41419_2026_9158_MOESM2_ESM.pdf-9-11J
Genes (6): CDKN1A, CDKN2A, GAPDH, HAS2, IL6, PCNA
